Gene lists read by software from the paper's tables and supplementary files (Rummagene). Names were converted to human gene symbols, whatever the organism studied; row order is not kept.

Genes (22): EDEM1, CHAC1, MBTPS2, EIF2AK2, UGGT2, EDEM3, IL6, IL1B, ABCG2, ERLEC1, ATF4, GPNMB, FGF2, SEL1L, DDIT3, FBXO6, SEC31A, SLC7A11, FGF1, CCL2, DNAJB2, ERO1A
Column: 13046_2020_1541_MOESM9_ESM.xlsx-Sheet1-The_FPKM_value_list_of_upregulated_transcripts_related_to_ER_stress; 13046_2020_1541_MOESM9_ESM.xlsx-Sheet1-Unnamed_3
Caption: Knockdown FKBP**9**  Additional file 9: Table S3. The FPKM value list of upregulated transcripts related to ER stress. RNA was extracted from shControl and shFKBP9 cells and RNA-Seq was performed by the Novogene Corporation (Beijing, China).The FPKM value list of transcripts that caused by FKBP9 depletion of SF-539 cells was shown

Paper: PMC7048151
